Paper: PMC8850450
Gene lists read by software from the paper's tables and supplementary files (Rummagene). Names were converted to human gene symbols, whatever the organism studied; row order is not kept.

Column: 41419_2021_4210_MOESM1_ESM.docx-3-Gene
Caption: were excluded from this study. The clinical information of patients is shown in Table **S1**  supplemental materials
Genes (10): AGR2 ALDH1A1 CSGALNACT1 CTSH HGD KCNN4 PDZK1IP1 SERPINA1 TMC6 TMT1B
